Paper: PMC11327744
Source: Rummagene, which extracts columns of genes from supplementary tables. Genes are given as human symbols even where the study used another organism, and not in the table's order.

Column: CCHTS-27-1161_SD1.pdf-0-BAK1
Genes (23): BAX, CASP1, CASP3, CASP4, CASP5, CHMP2A, CHMP2B, CHMP3, CHMP4A, CHMP4B, CHMP4C, CHMP6, CHMP7, CYCS, ELANE, GSDMD, GSDME, GZMB, HMGB1, IL18, IL1A, IL1B, IRF1

Column: CCHTS-27-1161_SD1.pdf-1-IRF2
Genes (27): AIM2, CASP6, CASP8, CASP9, GPX4, GSDMA, GSDMB, GSDMC, GZMA, IL6, NLRC4, NLRP1, NLRP2, NLRP3, NLRP6, NLRP7, NOD1, NOD2, PJVK, PLCG1, PRKACA, PYCARD, SCAF11, TIRAP, TNF, TP53, TP63

Column: CCHTS-27-1161_SD1.pdf-3-Pyroptosis-related_Genes
Genes (12): CASP8, CHMP2A, CHMP6, GSDME, IL1A, IL1B, NLRC4, NLRP1, NOD1, PJVK, PLCG1, SCAF11

Column: CCHTS-27-1161_SD1.pdf-4-Pyroptosis-related_Genes
Genes (16): BAK1, CHMP3, CHMP4A, ELANE, GSDME, IL1A, IL1B, IRF1, NLRC4, NLRP1, NLRP3, NOD1, NOD2, PJVK, PLCG1, SCAF11

Column: CCHTS-27-1161_SD1.pdf-5-Pyroptosis-related_Genes
Genes (13): AIM2, CASP8, CHMP2A, CHMP6, GSDME, IL1A, IL1B, NLRC4, NLRP3, NOD1, PJVK, PLCG1, SCAF11

Column: CCHTS-27-1161_SD1.pdf-6-Pyroptosis-related_Genes
Genes (15): CASP8, CHMP2A, CHMP2B, CHMP4A, CHMP6, GPX4, GSDME, IL1A, IL1B, NLRC4, NLRP3, NOD1, PJVK, PYCARD, SCAF11

Column: CCHTS-27-1161_SD1.pdf-7-Pyroptosis-related_Genes
Genes (11): CHMP2A, CHMP4A, CHMP4B, GSDME, IL1A, IL1B, NLRC4, NLRP3, NOD1, PJVK, SCAF11

Column: CCHTS-27-1161_SD1.pdf-8-Pyroptosis-related_Genes; CCHTS-27-1161_SD1.pdf-122-Pyroptosis-related_Genes
Genes (11): CHMP2A, CHMP4A, CHMP6, GSDME, IL1A, IL1B, NLRC4, NLRP3, NOD1, PJVK, SCAF11

Column: CCHTS-27-1161_SD1.pdf-9-Pyroptosis-related_Genes; CCHTS-27-1161_SD1.pdf-13-Pyroptosis-related_Genes; CCHTS-27-1161_SD1.pdf-77-Pyroptosis-related_Genes
Genes (11): CHMP2A, CHMP6, GSDME, IL1A, IL1B, NLRC4, NLRP3, NOD1, PJVK, PLCG1, SCAF11

Column: CCHTS-27-1161_SD1.pdf-10-Pyroptosis-related_Genes
Genes (13): CHMP2A, CHMP4B, CHMP6, GSDMC, GSDME, IL1A, IL1B, NLRC4, NLRP3, NOD1, PJVK, SCAF11, TNF

Column: CCHTS-27-1161_SD1.pdf-11-Pyroptosis-related_Genes; CCHTS-27-1161_SD1.pdf-23-Pyroptosis-related_Genes; CCHTS-27-1161_SD1.pdf-41-Pyroptosis-related_Genes; CCHTS-27-1161_SD1.pdf-99-Pyroptosis-related_Genes; CCHTS-27-1161_SD1.pdf-105-Pyroptosis-related_Genes; and 1 more
Genes (9): CHMP2A, GSDME, IL1A, IL1B, NLRC4, NLRP3, NOD1, PJVK, SCAF11

Column: CCHTS-27-1161_SD1.pdf-12-Pyroptosis-related_Genes
Genes (12): CASP8, CHMP2A, CHMP4B, GSDME, IL1A, IL1B, NLRC4, NLRP3, NOD1, PJVK, PLCG1, SCAF11

Column: CCHTS-27-1161_SD1.pdf-14-Pyroptosis-related_Genes
Genes (10): CASP8, CHMP2A, GSDME, IL1A, IL1B, NLRC4, NLRP3, NOD1, PJVK, SCAF11

Column: CCHTS-27-1161_SD1.pdf-15-Pyroptosis-related_Genes
Genes (13): CHMP2A, CHMP4A, CHMP6, ELANE, GSDME, IL1A, IL1B, NLRC4, NLRP1, NLRP3, PJVK, PLCG1, SCAF11

Column: CCHTS-27-1161_SD1.pdf-16-Pyroptosis-related_Genes
Genes (11): BAX, CHMP2A, CHMP6, GSDME, IL1A, IL1B, NLRC4, NLRP3, NOD1, PJVK, SCAF11

Column: CCHTS-27-1161_SD1.pdf-17-Pyroptosis-related_Genes; CCHTS-27-1161_SD1.pdf-101-Pyroptosis-related_Genes
Genes (13): CASP8, CHMP2A, CHMP4A, CHMP6, GSDME, IL1A, IL1B, NLRC4, NLRP3, NOD1, PJVK, SCAF11, TIRAP

Column: CCHTS-27-1161_SD1.pdf-18-Pyroptosis-related_Genes; CCHTS-27-1161_SD1.pdf-145-Pyroptosis-related_Genes
Genes (11): CHMP2A, CHMP4B, CHMP6, GSDME, IL1A, IL1B, NLRC4, NLRP3, NOD1, PJVK, SCAF11

Column: CCHTS-27-1161_SD1.pdf-19-Pyroptosis-related_Genes
Genes (12): CHMP2A, CHMP6, GSDME, IL1A, IL1B, NLRC4, NLRP1, NLRP3, NOD1, PJVK, SCAF11, TNF

Column: CCHTS-27-1161_SD1.pdf-20-Pyroptosis-related_Genes
Genes (10): CHMP2A, CHMP6, GSDME, IL1A, IL1B, NLRC4, NOD1, PJVK, PLCG1, SCAF11

Column: CCHTS-27-1161_SD1.pdf-21-Pyroptosis-related_Genes; CCHTS-27-1161_SD1.pdf-128-Pyroptosis-related_Genes
Genes (11): CASP8, CHMP2A, CHMP6, GSDME, IL1A, IL1B, NLRC4, NLRP3, NOD1, PJVK, SCAF11

Column: CCHTS-27-1161_SD1.pdf-22-Pyroptosis-related_Genes
Genes (11): CHMP2A, GSDME, HMGB1, IL1A, IL1B, NLRC4, NLRP3, NOD1, PJVK, PYCARD, SCAF11

Column: CCHTS-27-1161_SD1.pdf-24-Pyroptosis-related_Genes; CCHTS-27-1161_SD1.pdf-103-Pyroptosis-related_Genes
Genes (11): CHMP2A, CHMP6, GSDME, IL1A, IL1B, NLRC4, NLRP3, NOD1, PJVK, SCAF11, TIRAP

Column: CCHTS-27-1161_SD1.pdf-25-Pyroptosis-related_Genes
Genes (11): CASP3, CHMP2A, CHMP2B, GSDME, IL1A, IL1B, NLRC4, NLRP3, NOD1, PJVK, SCAF11

Column: CCHTS-27-1161_SD1.pdf-26-Pyroptosis-related_Genes
Genes (12): CHMP4B, GSDMC, GSDME, IL1A, IL1B, IRF1, NLRC4, NLRP1, NLRP3, NOD1, PJVK, SCAF11

Column: CCHTS-27-1161_SD1.pdf-27-Pyroptosis-related_Genes
Genes (9): CHMP2A, CHMP4A, GSDME, IL1A, IL1B, NLRC4, NLRP3, PJVK, SCAF11

Column: CCHTS-27-1161_SD1.pdf-28-Pyroptosis-related_Genes
Genes (13): CHMP2A, CHMP4B, CHMP6, ELANE, GSDME, IL1A, IL1B, NLRC4, NLRP3, NOD1, PJVK, PYCARD, SCAF11

Column: CCHTS-27-1161_SD1.pdf-29-Pyroptosis-related_Genes; CCHTS-27-1161_SD1.pdf-115-Pyroptosis-related_Genes
Genes (11): CHMP2A, CHMP6, GSDME, IL1A, IL1B, NLRC4, NLRP1, NLRP3, NOD1, PJVK, SCAF11

Column: CCHTS-27-1161_SD1.pdf-30-Pyroptosis-related_Genes
Genes (11): CHMP2A, GSDMC, GSDME, IL1B, NLRC4, NLRP1, NLRP3, NOD1, PJVK, PLCG1, SCAF11

Column: CCHTS-27-1161_SD1.pdf-31-Pyroptosis-related_Genes
Genes (12): CHMP2A, CHMP4A, CHMP6, GSDME, IL1A, IL1B, NLRC4, NLRP3, NOD1, PJVK, SCAF11, TNF

Column: CCHTS-27-1161_SD1.pdf-32-Pyroptosis-related_Genes
Genes (11): CHMP2A, CHMP6, GSDME, HMGB1, IL1A, IL1B, NLRC4, NLRP3, NOD1, PJVK, SCAF11

Column: CCHTS-27-1161_SD1.pdf-33-Pyroptosis-related_Genes
Genes (13): CASP8, CHMP2A, CHMP4B, CHMP6, GPX4, GSDMD, GSDME, IL1A, IL1B, NLRC4, NLRP3, PJVK, SCAF11

Column: CCHTS-27-1161_SD1.pdf-34-Pyroptosis-related_Genes; CCHTS-27-1161_SD1.pdf-60-Pyroptosis-related_Genes; CCHTS-27-1161_SD1.pdf-65-Pyroptosis-related_Genes; CCHTS-27-1161_SD1.pdf-150-Pyroptosis-related_Genes
Genes (10): CHMP2A, CHMP4A, GSDME, IL1A, IL1B, NLRC4, NLRP3, NOD1, PJVK, SCAF11

Column: CCHTS-27-1161_SD1.pdf-35-Pyroptosis-related_Genes
Genes (11): AIM2, CHMP2A, CHMP6, GSDME, IL1A, IL1B, NLRC4, NLRP3, NOD1, PJVK, SCAF11

Column: CCHTS-27-1161_SD1.pdf-36-Pyroptosis-related_Genes
Genes (11): CHMP2A, CHMP7, GSDMC, GSDME, IL1A, IL1B, NLRC4, NLRP3, NOD1, PJVK, SCAF11

Column: CCHTS-27-1161_SD1.pdf-37-Pyroptosis-related_Genes
Genes (11): CHMP2A, CHMP4A, GSDMC, GSDME, IL1A, IL1B, NLRC4, NLRP3, NOD1, PJVK, SCAF11

Column: CCHTS-27-1161_SD1.pdf-38-Pyroptosis-related_Genes
Genes (12): CASP6, CHMP2A, CHMP4A, GSDME, IL1A, IL1B, NLRC4, NLRP1, NLRP3, NOD1, PJVK, SCAF11

Column: CCHTS-27-1161_SD1.pdf-39-Pyroptosis-related_Genes
Genes (11): CHMP2A, GSDME, IL1A, IL1B, NLRC4, NLRP1, NLRP3, NOD1, PJVK, SCAF11, TNF

Column: CCHTS-27-1161_SD1.pdf-40-Pyroptosis-related_Genes
Genes (9): CHMP4A, GSDME, IL1B, NLRC4, NLRP1, NLRP3, NOD1, PJVK, SCAF11

Column: CCHTS-27-1161_SD1.pdf-42-Pyroptosis-related_Genes
Genes (11): CASP8, CHMP2A, GSDME, HMGB1, IL1A, IL1B, NLRC4, NLRP3, NOD1, PJVK, SCAF11

Column: CCHTS-27-1161_SD1.pdf-43-Pyroptosis-related_Genes
Genes (12): CHMP2A, CHMP6, GSDME, IL1A, IL1B, NLRC4, NLRP3, NOD1, PJVK, PLCG1, SCAF11, TIRAP

Column: CCHTS-27-1161_SD1.pdf-44-Pyroptosis-related_Genes
Genes (10): CHMP2A, GSDME, IL1A, IL1B, NLRC4, NLRP3, NOD1, PJVK, SCAF11, TNF

Column: CCHTS-27-1161_SD1.pdf-45-Pyroptosis-related_Genes
Genes (13): AIM2, CHMP2A, GSDME, GZMA, IL1A, IL1B, IRF1, NLRC4, NLRP1, NLRP3, PJVK, PLCG1, SCAF11

Column: CCHTS-27-1161_SD1.pdf-46-Pyroptosis-related_Genes
Genes (12): CASP8, CHMP2A, CHMP6, GSDME, IL1A, IL1B, NLRC4, NLRP3, NOD1, PJVK, PLCG1, SCAF11

Column: CCHTS-27-1161_SD1.pdf-47-Pyroptosis-related_Genes; CCHTS-27-1161_SD1.pdf-54-Pyroptosis-related_Genes; CCHTS-27-1161_SD1.pdf-63-Pyroptosis-related_Genes; CCHTS-27-1161_SD1.pdf-110-Pyroptosis-related_Genes; CCHTS-27-1161_SD1.pdf-120-Pyroptosis-related_Genes
Genes (10): CHMP2A, CHMP6, GSDME, IL1A, IL1B, NLRC4, NLRP3, NOD1, PJVK, SCAF11

Column: CCHTS-27-1161_SD1.pdf-48-Pyroptosis-related_Genes
Genes (12): GPX4, GSDME, HMGB1, IL1A, IL1B, NLRC4, NLRP3, NOD1, PJVK, PLCG1, SCAF11, TIRAP

Column: CCHTS-27-1161_SD1.pdf-49-Pyroptosis-related_Genes
Genes (14): CASP8, CHMP2A, CHMP6, CHMP7, GPX4, GSDME, IL1A, IL1B, NLRC4, NLRP3, NOD1, PJVK, PYCARD, SCAF11

Column: CCHTS-27-1161_SD1.pdf-50-Pyroptosis-related_Genes
Genes (12): CHMP6, GPX4, GSDMD, GSDME, IL1A, IL1B, NLRC4, NLRP3, NOD1, PJVK, PLCG1, SCAF11

Column: CCHTS-27-1161_SD1.pdf-51-Pyroptosis-related_Genes
Genes (10): CHMP2A, GSDME, IL1A, IL1B, IRF1, NLRC4, NLRP3, NOD1, PJVK, SCAF11

Column: CCHTS-27-1161_SD1.pdf-52-Pyroptosis-related_Genes
Genes (15): AIM2, CASP8, CHMP2A, CHMP4B, GSDME, GZMA, IL1A, IL1B, IRF1, NLRC4, NLRP1, NLRP3, PJVK, PLCG1, SCAF11

Column: CCHTS-27-1161_SD1.pdf-53-Pyroptosis-related_Genes
Genes (12): CASP8, CHMP2A, CHMP3, GSDME, HMGB1, IL1A, IL1B, NLRC4, NLRP3, NOD1, PJVK, SCAF11

Column: CCHTS-27-1161_SD1.pdf-55-Pyroptosis-related_Genes
Genes (10): CHMP2A, CHMP3, GSDME, HMGB1, NLRC4, NOD1, PJVK, PLCG1, PYCARD, SCAF11

Column: CCHTS-27-1161_SD1.pdf-56-Pyroptosis-related_Genes
Genes (10): CHMP2A, CHMP4B, CHMP6, GSDME, IL1A, IL1B, NLRC4, NLRP3, PJVK, SCAF11

Column: CCHTS-27-1161_SD1.pdf-57-Pyroptosis-related_Genes
Genes (12): CASP8, CHMP2A, CHMP6, GSDME, IL1A, IL1B, NLRC4, NLRP3, NOD1, PJVK, SCAF11, TNF

Column: CCHTS-27-1161_SD1.pdf-58-Pyroptosis-related_Genes
Genes (12): CHMP2A, CHMP6, GSDME, HMGB1, IL1A, IL1B, NLRC4, NLRP3, NOD1, PJVK, PLCG1, SCAF11

Column: CCHTS-27-1161_SD1.pdf-59-Pyroptosis-related_Genes
Genes (15): CHMP2A, CHMP4A, CHMP4B, CHMP4C, CHMP6, GSDME, HMGB1, IL1A, IL1B, NLRC4, NLRP3, NOD1, PJVK, PLCG1, SCAF11

Column: CCHTS-27-1161_SD1.pdf-61-Pyroptosis-related_Genes
Genes (10): CHMP2A, GSDMC, GSDME, IL1A, IL1B, NLRC4, NLRP3, NOD1, PJVK, SCAF11

Column: CCHTS-27-1161_SD1.pdf-62-Pyroptosis-related_Genes
Genes (12): CHMP2A, CHMP6, ELANE, GSDME, IL1A, IL1B, NLRC4, NLRP3, NOD1, PJVK, PLCG1, SCAF11

Column: CCHTS-27-1161_SD1.pdf-64-Pyroptosis-related_Genes; CCHTS-27-1161_SD1.pdf-100-Pyroptosis-related_Genes
Genes (9): CHMP2A, CHMP6, GSDME, IL1A, IL1B, NLRC4, NOD1, PJVK, SCAF11

Column: CCHTS-27-1161_SD1.pdf-66-Pyroptosis-related_Genes
Genes (12): CHMP2A, CHMP4A, CHMP6, GSDME, IL1A, IL1B, NLRC4, NLRP1, NLRP3, NOD1, PJVK, SCAF11

Column: CCHTS-27-1161_SD1.pdf-67-Pyroptosis-related_Genes
Genes (14): CASP3, CHMP2A, CHMP4A, CHMP4B, CHMP6, GSDME, IL1A, IL1B, NLRC4, NLRP3, NOD1, PJVK, PLCG1, SCAF11

Column: CCHTS-27-1161_SD1.pdf-68-Pyroptosis-related_Genes
Genes (13): CHMP2A, CHMP6, GPX4, GSDMD, GSDME, IL1A, IL1B, NLRC4, NLRP1, NLRP3, NOD1, PJVK, SCAF11

Column: CCHTS-27-1161_SD1.pdf-69-Pyroptosis-related_Genes
Genes (13): CHMP4B, GSDMC, GSDME, IL1A, IL1B, IL6, NLRC4, NLRP1, NLRP3, NOD1, PJVK, PLCG1, SCAF11

Column: CCHTS-27-1161_SD1.pdf-70-Pyroptosis-related_Genes
Genes (13): CHMP4A, CHMP6, GSDMC, GSDME, IL1A, IL1B, NLRC4, NLRP1, NLRP3, PJVK, PLCG1, SCAF11, TIRAP

Column: CCHTS-27-1161_SD1.pdf-71-Pyroptosis-related_Genes
Genes (12): CHMP2A, CHMP4B, ELANE, GSDME, IL1A, IL1B, NLRC4, NLRP1, NLRP3, NOD1, PJVK, SCAF11

Column: CCHTS-27-1161_SD1.pdf-72-Pyroptosis-related_Genes
Genes (10): CHMP2A, CHMP6, GSDME, IL1A, IL1B, IRF1, NLRC4, NOD1, PJVK, SCAF11

Column: CCHTS-27-1161_SD1.pdf-73-Pyroptosis-related_Genes; CCHTS-27-1161_SD1.pdf-143-Pyroptosis-related_Genes
Genes (11): CHMP2A, CHMP6, GPX4, GSDME, IL1A, IL1B, NLRC4, NLRP3, NOD1, PJVK, SCAF11

Column: CCHTS-27-1161_SD1.pdf-74-Pyroptosis-related_Genes
Genes (13): CHMP2A, CHMP4A, CHMP6, GSDME, IL1A, IL1B, NLRC4, NLRP3, NOD1, PJVK, PLCG1, SCAF11, TNF

Column: CCHTS-27-1161_SD1.pdf-75-Pyroptosis-related_Genes
Genes (11): CHMP2A, CHMP6, GSDMD, GSDME, IL1A, IL1B, NLRC4, NLRP3, NOD1, PJVK, SCAF11

Column: CCHTS-27-1161_SD1.pdf-76-Pyroptosis-related_Genes
Genes (12): CASP3, CHMP2A, CHMP2B, CHMP3, CHMP6, GSDME, IL1A, IL1B, NLRC4, NOD1, PJVK, SCAF11

Column: CCHTS-27-1161_SD1.pdf-78-Pyroptosis-related_Genes
Genes (12): CHMP2A, CHMP2B, CHMP6, GSDME, IL1A, IL1B, NLRC4, NLRP3, NOD1, PJVK, PLCG1, SCAF11

Column: CCHTS-27-1161_SD1.pdf-79-Pyroptosis-related_Genes
Genes (9): CASP8, CHMP2A, CHMP3, CHMP6, GSDME, NLRC4, NOD1, PJVK, SCAF11

Column: CCHTS-27-1161_SD1.pdf-80-Pyroptosis-related_Genes
Genes (12): CHMP2A, CHMP4B, CHMP6, GSDME, IL1A, IL1B, NLRC4, NLRP1, NLRP3, NOD1, PJVK, SCAF11

Column: CCHTS-27-1161_SD1.pdf-81-Pyroptosis-related_Genes
Genes (11): CHMP2A, CHMP2B, CHMP3, CHMP6, GSDME, IL1A, IL1B, NLRC4, NOD1, PJVK, SCAF11

Column: CCHTS-27-1161_SD1.pdf-82-Pyroptosis-related_Genes; CCHTS-27-1161_SD1.pdf-153-Pyroptosis-related_Genes
Genes (13): CHMP2A, CHMP4B, CHMP6, GSDME, IL1A, IL1B, NLRC4, NLRP1, NLRP3, NOD1, PJVK, PLCG1, SCAF11

Column: CCHTS-27-1161_SD1.pdf-83-Pyroptosis-related_Genes
Genes (11): CASP8, CHMP2A, CHMP4A, GSDME, IL1A, IL1B, NLRC4, NLRP3, NOD1, PJVK, SCAF11

Column: CCHTS-27-1161_SD1.pdf-84-Pyroptosis-related_Genes
Genes (11): CHMP2A, CHMP4A, GSDME, IL1A, IL1B, NLRC4, NOD1, PJVK, PLCG1, PYCARD, SCAF11

Column: CCHTS-27-1161_SD1.pdf-85-Pyroptosis-related_Genes
Genes (12): BAK1, CHMP2A, CHMP4B, GSDME, IL1A, IL1B, IRF1, NLRC4, NLRP3, NOD1, PJVK, SCAF11

Column: CCHTS-27-1161_SD1.pdf-86-Pyroptosis-related_Genes
Genes (9): CASP8, CHMP2A, GSDME, IL1B, NLRC4, NOD1, PJVK, PLCG1, SCAF11

Column: CCHTS-27-1161_SD1.pdf-87-Pyroptosis-related_Genes
Genes (12): CHMP2A, CHMP4A, CHMP6, GSDME, IL1A, IL1B, NLRC4, NLRP3, NOD1, PJVK, PLCG1, SCAF11

Column: CCHTS-27-1161_SD1.pdf-88-Pyroptosis-related_Genes; CCHTS-27-1161_SD1.pdf-138-Pyroptosis-related_Genes
Genes (10): CHMP2A, CHMP4B, GSDME, IL1A, IL1B, NLRC4, NLRP3, NOD1, PJVK, SCAF11

Column: CCHTS-27-1161_SD1.pdf-89-Pyroptosis-related_Genes
Genes (12): AIM2, CHMP2A, GSDME, GZMA, IL1B, IRF1, NLRC4, NLRP3, NOD1, PJVK, PLCG1, SCAF11

Column: CCHTS-27-1161_SD1.pdf-90-Pyroptosis-related_Genes
Genes (17): CHMP2A, CHMP2B, CHMP6, GSDME, HMGB1, IL1A, IL1B, IRF1, IRF2, NLRC4, NLRP1, NLRP3, NOD1, PJVK, PLCG1, SCAF11, TIRAP

Column: CCHTS-27-1161_SD1.pdf-91-Pyroptosis-related_Genes
Genes (12): CHMP2A, CHMP4A, GSDME, IL1A, IL1B, IRF1, NLRC4, NLRP1, NLRP3, PJVK, SCAF11, TNF

Column: CCHTS-27-1161_SD1.pdf-92-Pyroptosis-related_Genes
Genes (11): CHMP2A, CHMP6, GSDME, GZMA, IL1A, IL1B, NLRC4, NLRP3, NOD1, PJVK, SCAF11

Column: CCHTS-27-1161_SD1.pdf-93-Pyroptosis-related_Genes
Genes (10): CASP8, CHMP2A, CHMP4A, GSDME, IL1A, IL1B, NLRC4, NLRP3, PJVK, SCAF11

Column: CCHTS-27-1161_SD1.pdf-94-Pyroptosis-related_Genes
Genes (13): AIM2, CHMP2A, GSDME, GZMA, IL1A, IL1B, IRF1, NLRC4, NLRP1, NLRP3, NOD1, PJVK, SCAF11

Column: CCHTS-27-1161_SD1.pdf-95-Pyroptosis-related_Genes
Genes (15): CHMP6, GPX4, GSDMC, GSDME, IL1A, IL1B, IL6, IRF1, NLRC4, NLRP1, NLRP3, NOD1, PJVK, PLCG1, SCAF11

Column: CCHTS-27-1161_SD1.pdf-96-Pyroptosis-related_Genes
Genes (10): CHMP2A, CHMP6, GSDME, IL1A, IL1B, IL6, NLRC4, NLRP3, PJVK, SCAF11

Column: CCHTS-27-1161_SD1.pdf-97-Pyroptosis-related_Genes
Genes (11): CHMP2A, ELANE, GSDME, IL1A, IL1B, NLRC4, NLRP1, NLRP3, NOD1, PJVK, SCAF11

Column: CCHTS-27-1161_SD1.pdf-98-Pyroptosis-related_Genes
Genes (12): CASP8, CHMP2A, CHMP3, CHMP6, GSDME, IL1A, NLRC4, NLRP3, NOD1, PJVK, PLCG1, SCAF11

Column: CCHTS-27-1161_SD1.pdf-102-Pyroptosis-related_Genes
Genes (11): CHMP2A, CHMP4A, GSDME, IL1A, IL1B, NLRC4, NLRP3, NOD1, PJVK, SCAF11, TIRAP

Column: CCHTS-27-1161_SD1.pdf-104-Pyroptosis-related_Genes
Genes (12): CASP6, CHMP2A, GPX4, GSDMD, GSDME, IL1A, IL1B, NLRC4, NLRP3, NOD1, PJVK, SCAF11

Column: CCHTS-27-1161_SD1.pdf-106-Pyroptosis-related_Genes
Genes (9): CASP8, GSDME, IL1A, IL1B, NLRC4, NLRP3, NOD1, PJVK, SCAF11

Column: CCHTS-27-1161_SD1.pdf-107-Pyroptosis-related_Genes
Genes (12): CASP8, CHMP2A, CHMP4A, CHMP6, GSDME, IL1A, IL1B, NLRC4, NLRP3, NOD1, PJVK, SCAF11

Column: CCHTS-27-1161_SD1.pdf-108-Pyroptosis-related_Genes
Genes (12): CASP1, CHMP2A, CHMP6, GSDMC, GSDME, IL1A, IL1B, NLRC4, NLRP3, NOD1, PJVK, SCAF11

Column: CCHTS-27-1161_SD1.pdf-111-Pyroptosis-related_Genes
Genes (15): AIM2, BAK1, CASP1, CHMP2A, CHMP6, GSDME, GZMA, IL1A, IL1B, IRF1, NLRC4, NLRP3, NOD1, PJVK, SCAF11

Column: CCHTS-27-1161_SD1.pdf-112-Pyroptosis-related_Genes
Genes (12): CHMP2A, CHMP6, GSDME, IL1A, IL1B, IRF1, NLRC4, NLRP3, NOD1, PJVK, PLCG1, SCAF11

Column: CCHTS-27-1161_SD1.pdf-113-Pyroptosis-related_Genes
Genes (14): CHMP2A, CHMP4A, CHMP4B, CHMP6, GSDMA, GSDME, IL1A, IL1B, NLRC4, NLRP3, NOD1, PJVK, PLCG1, SCAF11

Column: CCHTS-27-1161_SD1.pdf-114-Pyroptosis-related_Genes
Genes (7): CHMP2A, GSDME, IL1B, NLRC4, NOD1, PJVK, SCAF11

Column: CCHTS-27-1161_SD1.pdf-116-Pyroptosis-related_Genes
Genes (10): CHMP2A, GSDME, IL1B, NLRC4, NLRP1, NLRP3, NOD1, PJVK, PLCG1, SCAF11

Column: CCHTS-27-1161_SD1.pdf-117-Pyroptosis-related_Genes; CCHTS-27-1161_SD1.pdf-126-Pyroptosis-related_Genes
Genes (10): CHMP2A, GSDME, IL1A, IL1B, NLRC4, NLRP3, NOD1, PJVK, PLCG1, SCAF11

Column: CCHTS-27-1161_SD1.pdf-118-Pyroptosis-related_Genes
Genes (12): CHMP2A, CHMP6, GSDME, HMGB1, IL1A, IL1B, NLRC4, NLRP1, NLRP3, PJVK, PLCG1, SCAF11

Column: CCHTS-27-1161_SD1.pdf-119-Pyroptosis-related_Genes
Genes (13): CASP8, CHMP2A, CHMP3, CHMP4A, CHMP6, GSDME, IL1A, IL1B, NLRC4, NOD1, PJVK, PLCG1, SCAF11

Column: CCHTS-27-1161_SD1.pdf-121-Pyroptosis-related_Genes
Genes (12): CHMP2A, CHMP4B, GSDME, HMGB1, IL1A, IL1B, NLRC4, NLRP3, NOD1, PJVK, PLCG1, SCAF11

Column: CCHTS-27-1161_SD1.pdf-123-Pyroptosis-related_Genes
Genes (9): CHMP2A, CHMP6, GSDME, IL1B, IRF1, NLRC4, NOD1, PJVK, SCAF11

Column: CCHTS-27-1161_SD1.pdf-124-Pyroptosis-related_Genes
Genes (11): CHMP2A, CHMP6, GPX4, GSDME, IL1A, IL1B, NLRC4, NLRP1, NLRP3, PJVK, SCAF11

Column: CCHTS-27-1161_SD1.pdf-125-Pyroptosis-related_Genes
Genes (12): CHMP2A, CHMP3, CHMP4C, CHMP6, GSDME, IL1A, IL1B, NLRC4, NLRP3, NOD1, PJVK, SCAF11

Column: CCHTS-27-1161_SD1.pdf-127-Pyroptosis-related_Genes
Genes (14): BAX, CASP8, CHMP2A, CHMP3, CHMP6, GPX4, GSDME, IL1A, IL1B, NLRC4, NLRP3, NOD1, PJVK, SCAF11

Column: CCHTS-27-1161_SD1.pdf-129-Pyroptosis-related_Genes
Genes (13): CHMP2A, CHMP3, CHMP4C, GSDME, HMGB1, IL1A, IL1B, NLRC4, NLRP3, NOD1, PJVK, PYCARD, SCAF11

Column: CCHTS-27-1161_SD1.pdf-130-Pyroptosis-related_Genes
Genes (12): CHMP2A, CHMP6, ELANE, GSDME, IL1A, IL1B, NLRC4, NLRP1, NLRP3, NOD1, PJVK, SCAF11

Column: CCHTS-27-1161_SD1.pdf-131-Pyroptosis-related_Genes
Genes (10): CHMP2A, CHMP4A, GSDME, IL1A, IL1B, NLRC4, NLRP1, NLRP3, PJVK, SCAF11

Column: CCHTS-27-1161_SD1.pdf-132-Pyroptosis-related_Genes
Genes (13): CHMP2A, CHMP6, GSDMB, GSDME, IL1A, IL1B, IRF1, NLRC4, NLRP1, NLRP3, NOD1, PJVK, SCAF11

Column: CCHTS-27-1161_SD1.pdf-133-Pyroptosis-related_Genes
Genes (15): CASP8, CHMP2A, GPX4, GSDMC, GSDME, IL1A, IL1B, IL6, NLRC4, NLRP3, NOD1, PJVK, SCAF11, TIRAP, TNF

Column: CCHTS-27-1161_SD1.pdf-134-Pyroptosis-related_Genes
Genes (13): CHMP2A, CHMP6, ELANE, GSDMD, GSDME, IL1A, IL1B, NLRC4, NLRP3, NOD1, PJVK, PYCARD, SCAF11

Column: CCHTS-27-1161_SD1.pdf-135-Pyroptosis-related_Genes
Genes (13): AIM2, CHMP6, GSDME, GZMA, IL1A, IL1B, IRF1, NLRC4, NLRP1, NLRP3, PJVK, PLCG1, SCAF11

Column: CCHTS-27-1161_SD1.pdf-136-Pyroptosis-related_Genes
Genes (10): CHMP2A, GSDMD, GSDME, IL1A, IL1B, NLRC4, NLRP3, NOD1, PJVK, SCAF11

Column: CCHTS-27-1161_SD1.pdf-137-Pyroptosis-related_Genes
Genes (11): CHMP2A, CHMP4B, GSDME, HMGB1, IL1A, IL1B, NLRC4, NLRP3, NOD1, PJVK, SCAF11

Column: CCHTS-27-1161_SD1.pdf-139-Pyroptosis-related_Genes
Genes (13): CHMP2A, CHMP4B, CHMP6, GSDMC, GSDME, IL1A, IL1B, NLRC4, NLRP3, PJVK, PLCG1, SCAF11, TNF

Column: CCHTS-27-1161_SD1.pdf-140-Pyroptosis-related_Genes
Genes (10): CASP8, CHMP2A, CHMP6, GSDME, IL1A, IL1B, NLRC4, NLRP3, PJVK, SCAF11

Column: CCHTS-27-1161_SD1.pdf-141-Pyroptosis-related_Genes
Genes (11): CASP8, CHMP2A, GPX4, GSDME, IL1A, IL1B, NLRC4, NLRP3, NOD1, PJVK, SCAF11

Column: CCHTS-27-1161_SD1.pdf-142-Pyroptosis-related_Genes
Genes (11): CASP4, CHMP2A, GSDME, IL1A, IL1B, NLRC4, NLRP3, NOD1, PJVK, SCAF11, TIRAP

Column: CCHTS-27-1161_SD1.pdf-144-Pyroptosis-related_Genes
Genes (12): CASP8, CHMP2A, GPX4, GSDME, IL1A, IL1B, NLRC4, NLRP3, NOD1, PJVK, PLCG1, SCAF11

Column: CCHTS-27-1161_SD1.pdf-146-Pyroptosis-related_Genes
Genes (14): AIM2, CHMP2A, CHMP3, CHMP6, GSDMD, GSDME, IL1A, IL1B, IRF1, NLRC4, NLRP3, NOD1, PJVK, SCAF11

Column: CCHTS-27-1161_SD1.pdf-147-Pyroptosis-related_Genes
Genes (15): AIM2, CASP1, CHMP2A, CHMP4A, CHMP6, GSDME, GZMA, HMGB1, IL1A, IL1B, IRF1, NLRC4, NOD1, PJVK, SCAF11

Column: CCHTS-27-1161_SD1.pdf-148-Pyroptosis-related_Genes
Genes (11): CHMP2A, CHMP3, CHMP4A, GSDME, IL1A, IL1B, NLRC4, NLRP3, NOD1, PJVK, SCAF11

Column: CCHTS-27-1161_SD1.pdf-149-Pyroptosis-related_Genes
Genes (13): CASP6, CHMP2A, CHMP4B, CHMP6, GPX4, GSDME, IL1A, IL1B, NLRC4, NLRP3, PJVK, PYCARD, SCAF11

Column: CCHTS-27-1161_SD1.pdf-151-Pyroptosis-related_Genes
Genes (12): CASP8, CHMP2A, CHMP4B, CHMP6, GSDME, IL1A, IL1B, NLRC4, NLRP3, NOD1, PJVK, SCAF11

Column: CCHTS-27-1161_SD1.pdf-152-Pyroptosis-related_Genes
Genes (11): CHMP2A, CHMP6, GPX4, GSDME, HMGB1, IL1A, IL1B, NLRC4, NOD1, PJVK, SCAF11

Column: CCHTS-27-1161_SD1.pdf-154-Pyroptosis-related_Genes
Genes (11): CASP8, CHMP4A, GSDME, IL1A, IL1B, NLRC4, NLRP1, NLRP3, NOD1, PJVK, SCAF11

Column: CCHTS-27-1161_SD1.pdf-155-Pyroptosis-related_Genes
Genes (12): CHMP2A, CHMP4A, GSDME, IL1A, IL1B, NLRC4, NLRP1, NLRP3, NOD1, PJVK, PLCG1, SCAF11

Column: CCHTS-27-1161_SD1.pdf-156-Pyroptosis-related_Genes
Genes (9): CHMP2A, GPX4, GSDME, NLRC4, NLRP3, NOD1, PJVK, PLCG1, SCAF11
